Paper: PMC13618371
Source: Rummagene, which extracts columns of genes from supplementary tables. Genes are given as human symbols even where the study used another organism, and not in the table's order.

Column: IJOG-2026-7632269-s001.xlsx-Sheet1-The_733_RGPRGs_collected_in_this_study
Genes (733): A2M, AAAS, ABCD3, ABI1, ABI2, ABL1, ABL2, ABR, ACBD5, ACTB, ACTC1, ACTG1, ACTN1, ACTR2, ACTR3, ADD3, AHCTF1, AKAP12, AKAP13, ALDH3A2, ALS2, AMIGO2, ANKFY1, ANKLE2, ANKRD26, ANLN, AR, ARAP1, ARAP2, ARAP3, ARFGAP2, ARFGAP3, ARHGAP1, ARHGAP10, ARHGAP11A, ARHGAP11B, ARHGAP12, ARHGAP15, ARHGAP17, ARHGAP18, ARHGAP19, ARHGAP20, ARHGAP21, ARHGAP22, ARHGAP23, ARHGAP24, ARHGAP25, ARHGAP26, ARHGAP27, ARHGAP28, ARHGAP29, ARHGAP30, ARHGAP31, ARHGAP32, ARHGAP33, ARHGAP35, ARHGAP36, ARHGAP39, ARHGAP4, ARHGAP40, ARHGAP42, ARHGAP44, ARHGAP45, ARHGAP5, ARHGAP6, ARHGAP8, ARHGAP9, ARHGDIA, ARHGDIB, ARHGDIG, ARHGEF1, ARHGEF10, ARHGEF10L, ARHGEF11, ARHGEF12, ARHGEF15, ARHGEF16, ARHGEF17, ARHGEF18, ARHGEF19, ARHGEF2, ARHGEF25, ARHGEF26, ARHGEF28, ARHGEF3, ARHGEF33, ARHGEF35, ARHGEF37, ARHGEF38, ARHGEF39, ARHGEF4, ARHGEF40, ARHGEF5, ARHGEF6, ARHGEF7, ARHGEF9, ARL13B, ARMCX3, ARPC1A, ARPC1B, ARPC2, ARPC3, ARPC4, ARPC5, ATP6AP1, AURKB, B9D2, BAIAP2, BAIAP2L1, BAIAP2L2, BASP1, BCAP31, BCR, BIRC5, BLTP3B, BRK1, BTK, BUB1, BUB1B, BUB3, C1QBP, CALM1, CAPZB, CAV1, CAVIN1, CCDC187, CCDC88A, CCNE1, CCP110, CCT2, CCT6A, CCT7, CDC20, CDC25C, CDC37, CDC42, CDC42BPA, CDC42BPB, CDC42EP1, CDC42EP2, CDC42EP3, CDC42EP4, CDC42EP5, CDC42SE2, CDCA8, CDH1, CDKN1B, CENPA, CENPC, CENPE, CENPF, CENPH, CENPI, CENPK, CENPL, CENPM, CENPN, CENPO, CENPP, CENPQ, CENPS, CENPT, CENPU, CEP97, CFL1, CFTR, CHN1, CHN2, CIT, CKAP4, CKAP5, CKB, CLASP1, CLASP2, CLIP1, CLTC, COPS2, COPS4, CPD, CPNE8, CPSF7, CSK, CTNNA1, CTNNB1, CTTN, CUL3, CYBA, CYBB, CYFIP1, CYFIP2, DAAM1, DBN1, DBT, DDRGK1, DDX39B, DDX4, DEF6, DEPDC1B, DEPDC7, DIAPH1, DIAPH2, DIAPH3, DLC1, DLG4, DLG5, DNMBP, DOCK1, DOCK10, DOCK11, DOCK2, DOCK3, DOCK4, DOCK5, DOCK6, DOCK7, DOCK8, DOCK9, DSG1, DSG2, DSN1, DSP, DST, DVL1, DVL2, DVL3, DYNC1H1, DYNC1I1, DYNC1I2, DYNC1LI1, DYNC1LI2, DYNLL1, DYNLL2, ECT2, EFHD2, ELMO2, EMC3, EMD, EPHA2, EPSTI1, ERBIN, ERCC6L, ERRFI1, ESYT1, EVL, FAF2, FAM135A, FAM13A, FAM13B, FAM169A, FAM91A1, FARP1, FARP2, FERMT2, FGD1, FGD2, FGD3, FGD4, FGD5, FGD6, FILIP1, FLNA, FLOT1, FLOT2, FMNL1, FMNL2, FMNL3, FNBP1, FNBP1L, FRS2, FRS3, GARRE1, GFOD1, GIT1, GIT2, GJA1, GMIP, GNA13, GOLGA3, GOLGA8R, GOPC, GPS1, GRB2, GRB7, H2AB1, H2AC14, H2AC18, H2AC19, H2AC20, H2AC4, H2AC6, H2AC7, H2AC8, H2AJ, H2AX, H2AZ1, H2AZ2, H2BC1, H2BC10, H2BC11, H2BC12, H2BC12L, H2BC13, H2BC14, H2BC15, H2BC17, H2BC21, H2BC26, H2BC3, H2BC4, H2BC5, H2BC6, H2BC7, H2BC8, H2BC9, H3-3A, H3-3B, H3C1, H3C10, H3C11, H3C12, H3C13, H3C14, H3C15, H3C2, H3C3, H3C4, H3C6, H3C7, H3C8, H4C1, H4C11, H4C12, H4C13, H4C14, H4C15, H4C16, H4C2, H4C3, H4C4, H4C5, H4C6, H4C8, H4C9, HGS, HINT2, HMOX2, HNRNPC, HSP90AA1, HSP90AB1, HSPE1, HTR7, IL32, INCENP, INPP5B, IQGAP1, IQGAP2, IQGAP3, ITGB1, ITGB3BP, ITSN1, ITSN2, JAG1, JUP, KALRN, KCTD13, KCTD3, KDM1A, KDM4C, KIDINS220, KIF14, KIF18A, KIF2A, KIF2B, KIF2C, KIF5A, KIF5B, KLC1, KLC2, KLC3, KLC4, KLK2, KLK3, KNL1, KNTC1, KTN1, LAMTOR1, LBR, LCK, LEMD3, LETM1, LIMK1, LIMK2, LIN7B, LMAN1, LMNB1, LRRC1, LRRC41, MACO1, MAD1L1, MAD2L1, MAP3K11, MAPK1, MAPK11, MAPK14, MAPK3, MAPRE1, MCAM, MCF2, MCF2L, MEN1, MFN1, MFN2, MIS12, MOSPD2, MPP7, MRTFA, MSI2, MTMR1, MTR, MTX1, MUC13, MYH10, MYH11, MYH14, MYH9, MYL12B, MYL6, MYL9, MYLK, MYO19, MYO6, MYO9A, MYO9B, NCF1, NCF2, NCF4, NCK1, NCK2, NCKAP1, NCKAP1L, NCKIPSD, NCOA2, NDC80, NDE1, NDEL1, NDUFA5, NDUFS3, NET1, NF2, NGEF, NHS, NIPSNAP2, NISCH, NOX1, NOX3, NOXA1, NOXO1, NSFL1C, NSL1, NUDC, NUF2, NUP107, NUP133, NUP160, NUP37, NUP43, NUP85, NUP98, OBSCN, OCRL, OPHN1, OSBPL11, PAFAH1B1, PAK1, PAK2, PAK3, PAK4, PAK5, PAK6, PARD6A, PARD6B, PCDH7, PDE5A, PDPK1, PEAK1, PFN1, PFN2, PGRMC2, PHIP, PICALM, PIK3C3, PIK3CA, PIK3R1, PIK3R2, PIK3R3, PIK3R4, PIN1, PKN1, PKN2, PKN3, PKP4, PLD1, PLD2, PLEKHG1, PLEKHG2, PLEKHG3, PLEKHG4, PLEKHG4B, PLEKHG5, PLEKHG6, PLIN3, PLK1, PLXNA1, PLXNB1, PLXND1, PMF1, POTEE, PPP1CB, PPP1CC, PPP1R12A, PPP1R12B, PPP1R14A, PPP2CA, PPP2CB, PPP2R1A, PPP2R1B, PPP2R5A, PPP2R5B, PPP2R5C, PPP2R5D, PPP2R5E, PRAG1, PRC1, PREX1, PREX2, PRKCA, PRKCB, PRKCD, PRKCZ, PTK2, PTK2B, PTPN13, RAB7A, RAB9A, RAB9B, RAC1, RAC2, RAC3, RACGAP1, RALBP1, RALGAPA1, RANBP2, RANGAP1, RAP1GDS1, RAPGEF1, RASAL2, RASGRF2, RBBP6, RBMX, RCC2, RHOA, RHOB, RHOBTB1, RHOBTB2, RHOBTB3, RHOC, RHOD, RHOF, RHOG, RHOH, RHOJ, RHOQ, RHOT1, RHOT2, RHOU, RHOV, RHPN1, RHPN2, RND1, RND2, RND3, RNF20, ROCK1, ROCK2, ROPN1, RPS27, RRAS2, RTKN, S100A8, S100A9, SACK1B, SAMM50, SCAI, SCFD1, SCRIB, SEC13, SEH1L, SEMA4F, SENP1, SFN, SGO1, SGO2, SH3BP1, SH3PXD2A, SH3RF1, SHKBP1, SHMT2, SKA1, SKA2, SLC1A5, SLC4A7, SLITRK3, SLITRK5, SLK, SNAP23, SOS1, SOS2, SOWAHC, SPATA13, SPC24, SPC25, SPDL1, SPEN, SPTAN1, SPTBN1, SRC, SRF, SRGAP1, SRGAP2, SRGAP3, SRRM1, STAM, STAM2, STARD13, STARD8, STBD1, STEAP3, STIP1, STK10, STK38, STMN2, STOM, STX5, SWAP70, SYDE1, SYDE2, TAGAP, TAOK1, TAOK3, TAX1BP3, TEX2, TFRC, THY1, TIAM1, TIAM2, TJP2, TMEM59, TMEM87A, TMOD3, TMPO, TNFAIP1, TOR1AIP1, TPM3, TPM4, TRA2B, TRAK1, TRAK2, TRIO, TRIP10, TSC1, TUBA1A, TUBA1B, TUBA1C, TUBA3C, TUBA3D, TUBA3E, TUBA4A, TUBA4B, TUBA8, TUBAL3, TUBB1, TUBB2A, TUBB2B, TUBB3, TUBB4A, TUBB4B, TUBB6, TUBB8, TUBB8B, TWF1, TXNL1, UACA, UBXN11, USP9X, VAMP3, VANGL1, VANGL2, VAPB, VAV1, VAV2, VAV3, VCP, VHL, VIM, VMA22, VRK2, WAS, WASF1, WASF2, WASF3, WASL, WDR11, WDR6, WDR81, WDR91, WHAMM, WIPF1, WIPF2, WIPF3, WWP2, XPO1, YKT6, YWHAB, YWHAE, YWHAG, YWHAH, YWHAQ, YWHAZ, ZAP70, ZNF512B, ZW10, ZWILCH, ZWINT

Column: IJOG-2026-7632269-s022.xlsx-Sheet1-The_801_DEGs_identified_in_the_training_set
Genes (750): AASS, ABCA3, ABCC3, ABLIM1, ABTB2, ACADL, ACKR1, ACOT7, ADA2, ADAMTS1, ADAMTS5, ADAMTSL3, ADAP2, ADCY7, ADGRA3, ADGRG1, ADH1B, ADH1C, ADM, AGMAT, AGPAT4, AGTR1, AHR, AIF1, AKAP13, AKR1B10, ALDH4A1, ALDH5A1, AMPH, ANG, ANGPTL2, ANGPTL7, ANK1, ANK3, ANKH, ANOS1, ANTXR1, AOAH, AOX1, AP4M1, APLNR, APOB, APOD, APOE, ARC, AREG, ARHGAP15, ARHGAP22, ARHGAP6, ARHGEF40, ARID5B, ARL4A, ARL4C, ARRB1, ARRB2, ASPM, ASTE1, ATF3, ATP13A2, ATP6V0E2, ATP9A, ATXN1, B3GALNT1, BAG3, BANK1, BCL6, BCL7C, BEX3, BGN, BLNK, BLTP2, BMAL1, BMP2K, BNIP3, BRD4, BSCL2, BTC, BTG1, BTG2, BTG3, BTN3A1, BTN3A2, BZW1, C14orf132, C1QA, C1QTNF3, C1orf54, C2, C4A, CADM4, CALML4, CAPG, CARD9, CASP6, CBLB, CBR1, CBR3, CCDC102B, CCDC28B, CCDC59, CCDC69, CCDC88A, CCL3, CCL4, CCL8, CCN1, CCND1, CCNL1, CCR5, CD14, CD180, CD2, CD28, CD37, CD4, CD52, CD55, CD69, CD74, CD82, CD86, CDC42EP3, CDC42EP4, CDH11, CDH19, CDK5, CDKAL1, CDKN1A, CDO1, CDON, CEBPA, CEBPB, CEBPD, CELSR1, CEP55, CEP72, CFI, CH25H, CHD1, CHST7, CITED2, CKAP2, CLDN5, CLEC3B, CLEC4A, CLEC7A, CLN6, CLN8, CMKLR2, CNN1, CNR1, COG7, COL14A1, COL1A1, COL1A2, COL3A1, COL5A1, COL5A2, COL8A1, COPZ2, CORO1A, COTL1, COXFA4L2, CPA3, CPVL, CRABP2, CRIP1, CRISPLD2, CRY1, CRY2, CSF1R, CSK, CSN1S1, CSRP2, CTH, CX3CR1, CXADR, CXCL2, CXCL3, CXCL8, CYBA, CYBB, CYP2B6, CYP4B1, DAB2, DBP, DCXR, DDIT4, DDX21, DDX3Y, DDX60, DENND1B, DEPP1, DHRS9, DNAJB1, DNAJC10, DNASE1L3, DOCK10, DOCK2, DOCK4, DOCK9, DOK2, DPEP2, DPT, DPYS, DPYSL3, DPYSL4, DUOX2, DUS4L, DUSP1, DUSP2, DUSP5, DUSP8, DYRK3, EDN1, EDNRB, EGFR, EGLN3, EGR1, EHMT2, EIF2AK3, EIF5B, ELL2, ELOVL4, EML1, EMP1, EMP3, ENAH, ENC1, EPB41L2, EPHA3, EPYC, ERO1B, ETS2, EXOC2, FADD, FAM47E, FANCF, FAP, FASN, FBLN1, FBP1, FBXO16, FCER1A, FCGR1A, FCGR3A, FDXR, FGGY, FHL5, FKBP11, FKBP5, FLNB, FLRT2, FMO1, FMO2, FNDC4, FOLR2, FOS, FOSB, FOSL2, FOXC2, FOXO3, FPR3, FRMD4B, FUCA1, FZD8, GABARAPL1, GABRA4, GABRB1, GAD2, GADD45A, GADD45B, GAL3ST4, GAMT, GAP43, GAS2L1, GASK1B, GATA6, GATM, GCH1, GCHFR, GDF15, GGT5, GJA9, GLRX, GLT8D2, GNG7, GOLM1, GPR183, GPR65, GPR88, GPRC5A, GRAMD2B, GRIA2, GRN, GTPBP4, H1-0, H1-10, H1-2, H2AC18, HAS1, HCFC1R1, HCK, HERC4, HILPDA, HIRIP3, HK3, HLA-DMA, HLA-DMB, HLA-DPA1, HLA-DPB1, HLA-DQA1, HLA-DQB1, HLA-DRA, HLA-DRB1, HMGB2, HNMT, HOXB6, HPGDS, HS3ST2, HSD11B1, HSPA1A, HSPA6, HTR2B, ICAM1, ICAM3, ID2, IDH2, IER2, IER3, IER5, IFI27, IFI30, IFIT1, IFRD1, IGFBP5, IGH, IGK, IGLL5, IKZF1, IL11RA, IL15RA, IL1B, IL1R1, IL6, INHBB, INSR, IRAG2, IRS2, ISLR, ITGA4, ITGAL, ITGAM, ITGB2, ITPKB, JCHAIN, JMJD4, JPT1, JUN, JUNB, JUND, KAZALD1, KCNA1, KCNE4, KCNMA1, KCNN4, KCNQ1, KDELR3, KIF11, KIF1C, KIF20A, KIF4A, KLF2, KLF4, KLF6, KLF9, KRT7, L1TD1, LAIR1, LAMA2, LAMA3, LAMA4, LAT2, LCK, LDB3, LDLR, LDLRAD4, LGALS1, LGI2, LGMN, LILRB2, LILRB4, LIPA, LIPC, LMOD1, LONRF1, LOXL1, LRCH1, LRP1B, LRP3, LRRC15, LRRC17, LST1, LTB, LTBP3, LTC4S, LY86, LYL1, LYZ, MAFF, MAOA, MAP1B, MAP3K8, MARCKS, MARCO, MAST3, MAT2A, MCL1, MCOLN3, MDK, ME2, MEST, MFAP5, MGAT4C, MICAL2, MICOS10-NBL1, MID1IP1, MKNK2, MLXIPL, MMP1, MMP13, MMP3, MMP9, MNDA, MPPE1, MRC2, MRPS34, MSR1, MT1E, MT1F, MT1G, MT1H, MT1M, MT1X, MTHFD2, MTSS1, MTUS2, MXRA5, MYC, MYH4, MYOC, MYOM2, NAGK, NAMPT, NAP1L3, NBL1, NCF1, NDC80, NDUFB7, NEDD9, NELL1, NES, NEUROG3, NFIL3, NFKB2, NFKBIA, NID1, NID2, NKG7, NKX3-2, NOP16, NOX4, NPAS2, NPL, NPR3, NPRL2, NQO2, NR1D1, NR4A1, NR4A2, NREP, NUDT1, NUDT11, NUP210, OAS1, OGFRL1, OGN, OLFM1, OLFM4, OLFML1, OLFML2B, OLR1, ORC1, OSBPL3, OTULINL, P3H2, PAGR1, PARD3, PAX4, PBK, PCDH12, PCOLCE, PCYT1B, PDE4B, PDGFC, PDXK, PELI1, PENK, PER3, PFKFB3, PHACTR1, PHC2, PHKA1, PHLDA1, PIGA, PIGV, PILRA, PIM1, PKIA, PLA2G15, PLA2G2E, PLAAT4, PLBD1, PLEKHA2, PLEKHA4, PLGRKT, PLIN2, PLK2, PLPP3, PLXDC1, PLXNA1, PLXNB2, PLXNC1, PMAIP1, PNMA8A, PNMT, PNRC1, POMT1, PPARGC1A, PPIC, PPP1R15A, PPP3CC, PRG2, PRMT7, PRR5L, PRSS23, PSG7, PTGDS, PTGS1, PTGS2, PTHLH, PTN, PTPN21, PTPRC, PTPRD, PTPRF, PTX3, PYCARD, RAB23, RAB38, RAG1, RAI1, RALGPS1, RARG, RBPMS, RCN3, RETREG1, REV3L, RGS1, RGS13, RGS16, RGS2, RGS3, RHOB, RHOBTB1, RHOBTB3, RIMBP2, RMI1, RNASEL, RNASET2, RND1, RND3, RORA, RPE65, RPGR, RRAD, RRAS, RRS1, RTN1, RTP4, RYR2, SAMD9, SAMSN1, SAP30, SASH1, SCARA3, SCG2, SCRG1, SDC3, SDC4, SEL1L3, SELL, SELPLG, SEMA3A, SEMA3C, SEMA4D, SHCBP1L, SHISAL1, SIAH2, SIK1, SIK2, SIL1, SKP2, SLC12A8, SLC16A7, SLC18A2, SLC19A2, SLC23A2, SLC2A14, SLC2A3, SLC37A4, SLC38A1, SLC38A12, SLC38A4, SLC39A14, SLC46A3, SLC5A2, SLC5A3, SLC5A6, SLC68A1, SLC6A3, SLC7A5, SLC9D1, SLCO4A1, SMARCAL1, SMN1, SNAI1, SNRPA1, SNX17, SOCS1, SOCS2, SOCS3, SOCS6, SORL1, SPDL1, SPIDR, SPON1, SPRY1, SPRY2, SPSB1, SRRM2, SRSF7, SSR4, ST8SIA1, ST8SIA4, STAP1, STC1, STK17B, STMN2, SULF1, SV2B, SVEP1, SYK, SYT17, SYTL2, TAC1, TACSTD2, TADA3, TBL1XR1, TBX2, TBXAS1, TCIM, TDO2, TFRC, TGFBR3, TGIF1, THBD, THBS4, THY1, TIMP1, TIMP4, TIPARP, TK1, TLR7, TM4SF1, TMEM106C, TMEM38B, TMEM51, TNC, TNFAIP3, TNFRSF11A, TNFSF11, TNFSF12, TNS3, TOB1, TOP2A, TPPP3, TPSAB1, TPSB2, TPX2, TRAF3IP2, TREM2, TRIB1, TRIL, TSKU, TSPAN2, TTC3, TTC9, TTLL1, TWIST1, TYMS, TYROBP, UAP1, UCP2, USP46, VAMP8, VASH1, VAV1, VCAM1, VCAN, VCPIP1, VEGFA, VEGFC, VEGFD, VKORC1, WASF3, WNT5B, WWC1, XYLT1, YIPF2, ZBED8, ZBTB14, ZBTB16, ZFAND5, ZFHX3, ZFP36, ZFP36L2, ZKSCAN4, ZKSCAN7, ZNF112, ZNF135, ZNF331, ZNF395, ZNF423, ZNF528, ZNF668, ZNF671, ZNF74, ZNF780B, ZSCAN26

Column: IJOG-2026-7632269-s003.xlsx-Sheet1-The_30_candidate_genes_identified_in_this_study
Genes (30): AKAP13, ARHGAP15, ARHGAP22, ARHGAP6, ARHGEF40, CCDC88A, CDC42EP3, CDC42EP4, CSK, CYBA, CYBB, DOCK10, DOCK2, DOCK4, DOCK9, LCK, NCF1, NDC80, PLXNA1, RHOB, RHOBTB1, RHOBTB3, RND1, RND3, SPDL1, STMN2, TFRC, THY1, VAV1, WASF3

Column: IJOG-2026-7632269-s006.xlsx-Sheet1-Biomarkers_screened_by_machine_learning
Genes (14): ARHGEF40, CDC42EP3, CSK, CYBB, DOCK10, DOCK4, RHOBTB1, RND1, RND3, STMN2, TFRC, THY1, VAV1, WASF3

Column: IJOG-2026-7632269-s014.xlsx-Sheet1-Unnamed_1
Genes (23): CEBPB, CREB1, ESR1, FOS, FOXA1, FOXC1, FOXF2, FOXL1, GATA2, GATA3, HINFP, HOXA5, JUN, JUND, NFIC, NFKB1, POU2F2, PRRX2, RELA, SREBF2, STAT1, TP63, YY1
